Paper: PMC11192634
Source: Rummagene, which extracts columns of genes from supplementary tables. Genes are given as human symbols even where the study used another organism, and not in the table's order.

Column: 41417_2024_Article_734.nxml-Table_1-Function
Genes (30): ABCF1, ALKBH1, ALKBH5, ALYREF, CBLL1, FMR1, FTO, HNRNPA2B1, METTL1, METTL14, METTL16, METTL3, NSUN2, NSUN3, NSUN4, NSUN5, NSUN6, NSUN7, TRDMT1, VIRMA, WDR4, WTAP, YBX1, YTHDC1, YTHDC2, YTHDF1, YTHDF2, YTHDF3, ZC3H13, ZCCHC4
